Paper: PMC3076643
Gene lists read by software from the paper's tables and supplementary files (Rummagene). Names were converted to human gene symbols, whatever the organism studied; row order is not kept.

Column: v1.xml-Table_1-CC_chemokines
Genes (24): CCL2, CCL24, CCL15, CCL14, CCL11, CCL16, CCL17, CCL18, CCL21, CCL25, CCL26, CCL28, CCL4, CCL23, CCL20, CCL22, CCL1, CCL5, CCL27, CCL13, CCL7, CCL19, CCL8, CCL3

Column: v1.xml-Table_1-Unnamed_3
Genes (10): CCR7, CCR9, CCR6, CCR2, CCR4, CCR10, CCR3, CCR5, CCR1, CCR8
